Paper: PMC11898886
Gene lists read by software from the paper's tables and supplementary files (Rummagene). Names were converted to human gene symbols, whatever the organism studied; row order is not kept.

Column: cells-14-00375.nxml-Table_1-Gene; cells-14-00375.nxml-Table_2-Expressed_Gene
Genes (6): ADAM15 MMP3 ADAM17 MMP28 CTSK MMP24
